Paper: PMC8479506
Gene lists read by software from the paper's tables and supplementary files (Rummagene). Names were converted to human gene symbols, whatever the organism studied; row order is not kept.

Column: mmc2.xlsx-COVID_DEM_vs_DEM-Ensembl_ID; mmc2.xlsx-COVID_DEM_vs_DEM-gene_name
Genes (11): GRAMD1C, HBA1, HBA2, HBB, HIF3A, PAPLN, RGS5, SERGEF, SLC14A1, SLC16A9, TIMP3
